Gene lists read by software from the paper's tables and supplementary files (Rummagene). Names were converted to human gene symbols, whatever the organism studied; row order is not kept.

Genes (273): FAAP100, HERC2, WEE1, RPA4, AEN, POLL, RAD23A, SLX4, CLK2, ELOB, BRCA2, SPRTN, RAD51D, SETMAR, POLA1, MRPL40, KAT5, NSMCE1, APTX, FANCF, NUDT1, ZSWIM7, MORF4L1, RAD54B, FANCL, POLE, SMARCA4, BRIP1, BCAS2, LIG3, DMC1, SWI5, MPLKIP, WRN, ENDOV, DCLRE1B, TELO2, NSMCE4A, FEN1, UBE2N, FANCG, RNMT, CDC25C, SWSAP1, RFC5, ATRIP, TTK, GTF2H5, HELQ, NUDT18, RIF1, TYMS, UBE2B, POLK, SLX1A, TP53, MMS19, PARP3, PTEN, POLQ, GEN1, POLB, XRCC5, RAD1, POLE3, SOX4, USP1, CHAF1A, NABP2, GADD45G, CETN2, NEIL3, XRCC1, UIMC1, POLD3, POLE2, RAD9A, MSH2, POLD1, APEX2, CHEK2, TREX2, RTEL1, ALKBH1, FANCB, GTF2H1, HLTF, MSH3, EXO5, FANCC, PPP4C, PRKDC, UBE2A, POLD2, EXO1, FANCA, XRCC3, ELOC, PPP4R4, PMS2, MGMT, ERCC6, ERCC8, RAD51C, REV1, CDC25B, GTF2H3, RBBP8, TOPBP1, OGG1, RRM2, PARP2, RRM1, LIG1, DDB1, PALB2, RECQL4, DCLRE1C, RNF169, NEIL1, LIG4, PARPBP, NUDT15, MUTYH, RAD51B, NSMCE3, MBD4, ASCC3, XAB2, POLM, XPC, UVSSA, ERCC5, RAD9B, RAD52, HMGB1, POLI, ERCC3, EID3, RNF8, GADD45A, CDK7, CUL4A, HFM1, HUS1, RECQL5, RMI2, SMARCAD1, PARP1, PNKP, UNG, MLH1, RPA2, PLRG1, RAD17, NSMCE2, NFATC2IP, NTHL1, BARD1, SMUG1, UBE2V2, CCNH, SPO11, RAD23B, BABAM2, XRCC6, FAAP24, NBN, INO80, ALKBH2, RPA3, FANCE, FANCI, RAD50, CUL5, PARP4, RNF168, PMS1, TDP2, MUS81, RBX1, SLX1B, DNTT, RFC4, MAD2L2, RAD51, APEX1, RMI1, IDH1, BRCA1, YWHAB, PAXIP1, PER1, RECQL, DDB2, MRE11, RAD54L, YWHAE, TDG, GTF2H2, HES1, RFC3, SMC6, H2AX, MDC1, TCEA1, RPA1, SHPRH, DNA2, XPA, FANCD2, ATR, CDC25A, TREX1, ATRX, SMC5, PRPF19, XRCC4, TOP3B, ERCC4, REV3L, PARG, POLH, WDR48, SMARCC1, TDP1, MPG, EME2, RAD18, XRCC2, EME1, MSH6, DCLRE1A, CDC5L, RFC2, ALKBH3, HMGB2, BRCC3, ERCC1, MNAT1, GTF2H4, YWHAG, APLF, UBE2T, DUT, RFC1, ATM, ABRAXAS1, RRM2B, ELOA, POLG, RNF4, NEIL2, FANCM, BABAM1, TOP3A, CHEK1, CUL3, POLE4, PPP4R2, PCNA, PPP4R1, TP53BP1, POLN, ERCC2, FAN1, FAAP20, BLM, RDM1, MLH3, NHEJ1, POLD4, PLK3
Column: Table_3.xlsx-Table_S1-Unnamed_1
Caption: clustering, we acquired matrix of mRNA expression for the 276 initial DDR-relevant genes ( **Supplementary Table 3**)  Click here for additional data file

Genes (32): NUDT15, ERCC2, UBE2B, UBE2A, RAD51B, UIMC1, SLX1A, ERCC5, RAD51C, ERCC3, SMARCAD1, FAAP100, XRCC2, WDR48, XRCC6, TDP2, FANCI, UBE2V2, HLTF, UBE2T, PALB2, NUDT1, SMARCA4, RDM1, XRCC5, RBBP8, RAD51, PAXIP1, SHPRH, RAD51D, NUDT18, REV1
Column: Table_3.xlsx-Table_S1-Unnamed_3
Caption: clustering, we acquired matrix of mRNA expression for the 276 initial DDR-relevant genes ( **Supplementary Table 3**)  Click here for additional data file

Genes (276): RFC3, PARP4, RBX1, EXO5, HES1, KAT5, PARP1, RNMT, MPG, SHPRH, REV3L, RFC5, CDK7, ATR, SMARCC1, TP53, HERC2, LIG4, APLF, PALB2, ERCC5, PAXIP1, SLX1A, XRCC4, RBBP8, XRCC5, POLN, IDH1, RPA1, CETN2, MUS81, POLE4, RAD18, BARD1, RAD9B, GTF2H4, ALKBH3, RAD54L, AEN, GADD45A, PER1, GEN1, TDP1, ERCC6, USP1, NSMCE1, RAD54B, RFC2, SPO11, XRCC2, MUTYH, ATRX, CUL4A, EME1, TDP2, RRM1, ELOC, UBE2N, PRKDC, PCNA, FAN1, XRCC6, GTF2H1, SMC6, MSH3, PPP4R4, SEM1, LIG3, POLE3, UNG, PLK3, APEX1, CDC5L, BRIP1, PPP4C, POLQ, MAD2L2, POLD3, INO80, APEX2, FAAP20, NSMCE4A, RRM2B, RECQL5, NTHL1, LIG1, BABAM2, TTK, MRPL40, SWSAP1, MNAT1, TREX1, DNA2, CUL5, CDC25A, WRN, SMUG1, RAD51B, NEIL3, MDC1, POLH, PARP3, YWHAE, FANCI, TREX2, RNF168, DCLRE1A, ERCC1, ERCC4, FAAP100, PPP4R1, PTEN, DUT, NUDT15, RAD1, ERCC2, TELO2, FEN1, RNF169, RAD52, UBE2V2, RAD50, XAB2, APTX, NUDT1, NUDT18, HUS1, EXO1, GADD45G, OGG1, BCAS2, RNF4, MMS19, UIMC1, BRCA2, POLG, PARP2, POLA1, XRCC1, PMS1, FANCG, CHAF1A, FAAP24, EID3, TOPBP1, CDC25C, RAD17, UBE2B, RMI2, SLX1B, SETMAR, FANCF, ELOA, FANCC, RAD51C, ZSWIM7, DCLRE1C, GTF2H2, CLK2, MPLKIP, RNF8, POLI, TP53BP1, WEE1, RDM1, MORF4L1, FANCD2, WDR48, MLH1, ERCC8, ATRIP, RPA4, NEIL1, NFATC2IP, UBE2A, XRCC3, HMGB2, ASCC3, POLE, RPA2, RPA3, BLM, DMC1, CHEK2, TCEA1, TOP3B, SMARCA4, POLE2, REV1, NEIL2, UVSSA, RRM2, TOP3A, BRCC3, FANCA, ALKBH2, HMGB1, SLX4, NSMCE2, POLK, NABP2, CUL3, GTF2H3, RAD51, FANCB, RFC4, PNKP, FANCL, XPC, CHEK1, ALKBH1, UBE2T, ATM, RFC1, PPP4R2, PARPBP, DNTT, PARG, GTF2H5, CENPX, MGMT, SWI5, NHEJ1, DCLRE1B, RTEL1, EME2, H2AX, RAD9A, YWHAG, ERCC3, POLL, NBN, POLD2, SMC5, MLH3, POLD1, XPA, PRPF19, MSH2, RAD23B, CENPS, YWHAB, HELQ, RECQL4, RECQL, BABAM1, RAD51D, ENDOV, TYMS, MRE11, NSMCE3, DDB2, BRCA1, FANCM, SPRTN, HLTF, MSH6, PLRG1, POLM, SMARCAD1, ABRAXAS1, MBD4, PMS2, ELOB, POLB, DDB1, FANCE, HFM1, RMI1, CDC25B, RAD23A, CCNH, POLD4, TDG, RIF1, SOX4
Column: Table_3.xlsx-Table_S1-Unnamed_6; Table_3.xlsx-Table_S1-Unnamed_8
Caption: clustering, we acquired matrix of mRNA expression for the 276 initial DDR-relevant genes ( **Supplementary Table 3**)  Click here for additional data file

Genes (47): RFC4, POLD4, TDP1, APEX1, POLE4, NEIL1, UNG, APTX, SMUG1, APEX2, NEIL3, PCNA, RFC2, FEN1, POLD1, POLL, LIG1, TDG, PARG, POLD2, MBD4, POLB, XRCC1, OGG1, RFC5, WRN, PARP1, PARP4, POLK, POLE2, NEIL2, APLF, POLE3, MUTYH, POLE, PARP3, PNKP, RFC3, LIG3, HMGB1, HMGB2, POLD3, NTHL1, MPG, ALKBH1, PARP2, RFC1
Column: Table_3.xlsx-Table_S1-Unnamed_10
Caption: clustering, we acquired matrix of mRNA expression for the 276 initial DDR-relevant genes ( **Supplementary Table 3**)  Click here for additional data file

Genes (51): GTF2H5, XPA, ERCC5, XAB2, ERCC2, RPA3, ERCC1, ELOB, CUL5, RFC3, RAD23B, RFC1, GTF2H2, CUL4A, RFC5, POLE, RAD23A, POLE2, DDB1, ERCC3, POLE3, RFC4, XPC, LIG1, RPA4, ERCC8, POLD1, RPA1, POLD4, CCNH, RFC2, UVSSA, POLE4, POLD3, MMS19, PCNA, DDB2, GTF2H4, TCEA1, CETN2, POLD2, RPA2, CUL3, ERCC6, CDK7, GTF2H3, RBX1, GTF2H1, MNAT1, ELOC, ERCC4
Column: Table_3.xlsx-Table_S1-Unnamed_11
Caption: clustering, we acquired matrix of mRNA expression for the 276 initial DDR-relevant genes ( **Supplementary Table 3**)  Click here for additional data file

Genes (24): PMS1, RFC4, PMS2, POLD4, RPA3, RPA1, LIG1, MSH6, POLD3, MLH1, MLH3, PCNA, RPA4, MSH3, RPA2, RFC2, HMGB1, POLD1, RFC5, POLD2, EXO1, RFC3, MSH2, RFC1
Column: Table_3.xlsx-Table_S1-Unnamed_12
Caption: clustering, we acquired matrix of mRNA expression for the 276 initial DDR-relevant genes ( **Supplementary Table 3**)  Click here for additional data file

Genes (39): FANCL, SLX1A, UBE2T, BRCA1, FANCG, TOP3B, SLX4, TELO2, RMI1, RAD51, FANCF, ERCC4, BABAM2, FAAP100, RMI2, FAN1, BRCA2, FANCM, FANCI, FAAP24, MAD2L2, FANCE, HELQ, BARD1, FANCB, FANCC, PALB2, HES1, RAD51C, FAAP20, USP1, TOP3A, XRCC2, WDR48, FANCA, BRIP1, FANCD2, BLM, ERCC1
Column: Table_3.xlsx-Table_S1-Unnamed_13
Caption: clustering, we acquired matrix of mRNA expression for the 276 initial DDR-relevant genes ( **Supplementary Table 3**)  Click here for additional data file

Genes (87): SLX1A, SPO11, XRCC3, POLD4, SLX1B, EID3, PARP2, PARG, PAXIP1, RFC3, RPA3, RTEL1, RAD51B, RAD54L, INO80, RMI1, NSMCE3, RAD52, RPA1, RFC1, POLH, GEN1, ZSWIM7, SLX4, NFATC2IP, RDM1, RAD54B, KAT5, BRCA2, FANCM, BRCA1, BRIP1, BARD1, NSMCE2, RMI2, RAD51, DMC1, RBBP8, MUS81, EME1, SWSAP1, RECQL5, RECQL4, RPA2, RFC2, RAD50, WRN, TOP3B, PARP1, PPP4C, PCNA, SMC5, RAD51C, RFC4, RECQL, NSMCE4A, POLQ, RAD51D, PPP4R2, POLD1, TOP3A, NSMCE1, PPP4R4, XRCC2, RPA4, MRE11, BLM, PALB2, HFM1, POLD3, TP53BP1, PPP4R1, ERCC1, UIMC1, NBN, HELQ, LIG1, PARPBP, EXO1, SMC6, DNA2, RFC5, FEN1, EME2, H2AX, POLD2, SMARCAD1
Column: Table_3.xlsx-Table_S1-Unnamed_14
Caption: clustering, we acquired matrix of mRNA expression for the 276 initial DDR-relevant genes ( **Supplementary Table 3**)  Click here for additional data file

Genes (23): DNTT, XRCC6, TP53BP1, PARP3, RIF1, PARG, MRE11, RNF8, LIG4, PNKP, DCLRE1C, POLL, NHEJ1, ABRAXAS1, XRCC4, XRCC5, PRKDC, RAD50, POLB, PARP1, NBN, POLM, RNF168
Column: Table_3.xlsx-Table_S1-Unnamed_15
Caption: clustering, we acquired matrix of mRNA expression for the 276 initial DDR-relevant genes ( **Supplementary Table 3**)  Click here for additional data file

Genes (20): POLH, POLN, HLTF, SHPRH, REV3L, UBE2V2, RAD18, PCNA, POLI, POLK, POLQ, UBE2A, REV1, UBE2B, USP1, POLB, MAD2L2, UBE2N, POLM, WDR48
Column: Table_3.xlsx-Table_S1-Unnamed_17
Caption: clustering, we acquired matrix of mRNA expression for the 276 initial DDR-relevant genes ( **Supplementary Table 3**)  Click here for additional data file

Genes (5): RRM2, RRM1, NUDT18, NUDT15, NUDT1
Column: Table_3.xlsx-Table_S1-Unnamed_18
Caption: clustering, we acquired matrix of mRNA expression for the 276 initial DDR-relevant genes ( **Supplementary Table 3**)  Click here for additional data file

Genes (65): MRPL40, WEE1, SWI5, SETMAR, CDC5L, TREX2, TREX1, SPRTN, GADD45G, YWHAG, AEN, POLG, POLA1, BCAS2, RIF1, RNMT, RNF169, RRM2B, CDC25A, SMARCC1, ENDOV, CHEK2, TOPBP1, CHEK1, SOX4, CLK2, TYMS, TTK, CDC25C, ATM, MORF4L1, SLX4, YWHAE, SMARCA4, RNF4, RAD17, DCLRE1B, HERC2, DUT, RAD9B, BRCC3, PER1, RAD9A, PRPF19, TP53, IDH1, CHAF1A, RAD1, PTEN, MDC1, PLK3, ATRIP, DCLRE1A, CDC25B, ATRX, BABAM1, MPLKIP, EXO5, ATR, YWHAB, NABP2, TDP2, GADD45A, HUS1, PLRG1
Column: Table_3.xlsx-Table_S1-Unnamed_19
Caption: clustering, we acquired matrix of mRNA expression for the 276 initial DDR-relevant genes ( **Supplementary Table 3**)  Click here for additional data file

Genes (8): TDG, UNG, POLB, TDP1, FEN1, PARP1, APEX1, APEX2
Column: Table_3.xlsx-Table_S1-Unnamed_20
Caption: clustering, we acquired matrix of mRNA expression for the 276 initial DDR-relevant genes ( **Supplementary Table 3**)  Click here for additional data file

Genes (10): ERCC2, CUL5, XPC, POLE3, ERCC6, XPA, ERCC4, ERCC1, ERCC5, POLE
Column: Table_3.xlsx-Table_S1-Unnamed_21
Caption: clustering, we acquired matrix of mRNA expression for the 276 initial DDR-relevant genes ( **Supplementary Table 3**)  Click here for additional data file

Genes (8): MSH2, PMS1, PMS2, MLH3, EXO1, MSH3, MLH1, MSH6
Column: Table_3.xlsx-Table_S1-Unnamed_22
Caption: clustering, we acquired matrix of mRNA expression for the 276 initial DDR-relevant genes ( **Supplementary Table 3**)  Click here for additional data file

Genes (8): UBE2T, FANCA, FANCC, FANCL, FANCD2, FANCI, FANCM, FANCB
Column: Table_3.xlsx-Table_S1-Unnamed_23
Caption: clustering, we acquired matrix of mRNA expression for the 276 initial DDR-relevant genes ( **Supplementary Table 3**)  Click here for additional data file

Genes (20): XRCC2, BRIP1, RAD50, BLM, RAD51, PALB2, SLX1A, GEN1, MUS81, RAD52, TOP3A, BARD1, EME1, NBN, TP53BP1, BRCA2, XRCC3, BRCA1, RBBP8, MRE11
Column: Table_3.xlsx-Table_S1-Unnamed_24
Caption: clustering, we acquired matrix of mRNA expression for the 276 initial DDR-relevant genes ( **Supplementary Table 3**)  Click here for additional data file

Genes (8): LIG4, POLM, XRCC4, PRKDC, XRCC5, NHEJ1, XRCC6, POLL
Column: Table_3.xlsx-Table_S1-Unnamed_25
Caption: clustering, we acquired matrix of mRNA expression for the 276 initial DDR-relevant genes ( **Supplementary Table 3**)  Click here for additional data file

Genes (5): POLN, REV3L, REV1, SHPRH, POLQ
Column: Table_3.xlsx-Table_S1-Unnamed_27
Caption: clustering, we acquired matrix of mRNA expression for the 276 initial DDR-relevant genes ( **Supplementary Table 3**)  Click here for additional data file

Genes (9): ATM, RNMT, ATRIP, ATR, TREX1, CHEK2, TOPBP1, CHEK1, MDC1
Column: Table_3.xlsx-Table_S1-Unnamed_28
Caption: clustering, we acquired matrix of mRNA expression for the 276 initial DDR-relevant genes ( **Supplementary Table 3**)  Click here for additional data file

Paper: PMC9673481
